Gene lists read by software from the paper's tables and supplementary files (Rummagene). Names were converted to human gene symbols, whatever the organism studied; row order is not kept.

Genes (25): IFITM2, CXCL10, IFI44L, IFI6, IRF2, PSME1, IFI30, ISG15, IFIH1, IRF7, PYHIN1, IFIT2, IFIT1, IRGM, IRF1, OAS1, IFI27, IFITM1, MX1, IFI44, IFI16, SP110, IFI35, ADAR, IFIT3
Column: mSphere.00637-18-st001.docx-0-Unnamed_0

Genes (10): IFI27, OAS1, IFI6, IFI44L, MX1, CXCL10, ISG15, IFIT1, IFIT3, IFIT2
Column: mSphere.00637-18-st002.docx-0-Unnamed_0

Paper: PMC6374594
